Gene lists read by software from the paper's tables and supplementary files (Rummagene). Names were converted to human gene symbols, whatever the organism studied; row order is not kept.

Genes (10): FANCF MIS12 NUMB CYB561D1 KYAT3 SP1 KLHL22 TRPS1 GATA6 TOP2A
Column: pone.0102968.s007.xlsx-Sheet1-Nearest_Gene
Caption: crosslinks, the immunoprecipitated DNA was quantified by qPCR with the primer sets described in **Table S2**  Oligonucleotide primers used for analyses of ChIP DNA by qPCR. Genome co-ordinates are based on the Feb 2009, GRCh37/hg19 release of the human genome sequence according to the UCSC genome browser. Primers used in Figures 3, 6 and 7 are identified by shading.(XLSX)  Click here for additional data file

Genes (101): ATF4 CYB561D1 SOX11 SLC32A1 FAM151B KLF7 EIF3G RNF181 GNE ARHGAP42 SLC8A1 KLHL22 CMSS1 IST1 SRSF6 ARMC1 SOX4 VPS50 SCARF2 SECISBP2 RGS6 ERO1A GABBR2 RNF207 PTHLH CHIC1 TLCD5 LIN54 LYRM2 UBE2G1 PEX1 RASA3 NR3C1 TRIM37 KDM2B PTPRM PTPRA KLF6 P2RX5 PNO1 TMEM201 KYAT3 PCGF1 MIB1 FAM91A1 ASXL1 TP53BP2 UTRN GINM1 KDELR3 PIK3CD DBI SLC10A7 LUZP2 FBXO25 UBALD1 AGA DYRK1A NCAM2 AHI1 GUCY1A1 LDLRAD3 ATP1A3 RNF125 PLXNA2 NR6A1 ABCC9 NAAA SNTA1 ALAS1 CCDC47 SLTM HTR1B CRNKL1 ROBO2 PFKP MARCHF5 LMNB2 DPF3 CREBZF PSMD3 GMFB HUNK TRPS1 CSNK1D PIP5KL1 PRR15 MIS12 HEBP1 PPP1R15B MBOAT1 ARHGAP11A ARIH1 ELAVL3 MYLIP SORBS3 RNF8 UNC93B1 EXO5 PSORS1C2 ERCC1
Column: pone.0102968.s008.xls-Chandler_Table_3_txt-gene
Caption: break, pDNA-PKcs binding was detected at 111 (9.1%) of the AsiSI sites (summarized in **Table S3**)  List of AsiSI sites at which a pDNA-PKcs peak was detected in OHT-treated cells.(XLS)  Click here for additional data file

Paper: PMC4109945
